Paper: PMC5374409
Source: Rummagene, which extracts columns of genes from supplementary tables. Genes are given as human symbols even where the study used another organism, and not in the table's order.

Column: pharmaceuticals-10-00005.nxml--Gene_Symbol
Caption: up-regulated in control cells in response to hypoxia (CTH vs. CTN, fold-change ≥ 2, **Table 1**)  Gene expression analysisADMANGPTL4ANKRD37BHLHE40BLMBNIP3BNIP3LCA9CCNG2DDIT4EGLN1EGR1EPOERO1AF3GBE1GYS1HIF3AHK2IGFBP3LDHALGALS3LOXMIFMMP9MXI1NDRG1ODC1P4HA1PDK1PFKFB3PFKFB4PFKLPGFPGK1PLAUSERPINE1SLC16A3SLC2A1SLC2A3TXNIPVEGFA
Genes (42): BLM, DDIT4, LDHA, TXNIP, ERO1A, MIF, PGF, NDRG1, ANKRD37, HIF3A, IGFBP3, VEGFA, ADM, EGLN1, ODC1, PLAU, SLC2A1, LGALS3, P4HA1, ANGPTL4, PFKFB3, PDK1, PFKFB4, SLC2A3, LOX, BHLHE40, BNIP3L, PGK1, PFKL, SLC16A3, EGR1, F3, CA9, EPO, GBE1, CCNG2, HK2, SERPINE1, GYS1, BNIP3, MXI1, MMP9
